Paper: PMC10264507
Gene lists read by software from the paper's tables and supplementary files (Rummagene). Names were converted to human gene symbols, whatever the organism studied; row order is not kept.

Column: 262_2023_3413_MOESM1_ESM.pdf-1-Unnamed_0
Caption: Supplementary file1 (PDF 33581 KB)
Genes (16): BIRC7, ETV5, CRABP1, BCAP31, STAT1, CDK1, MUC16, FOLR1, EPCAM, MDM2, MAGEA10, BIRC5, WT1, ERBB2, MSLN, PRAME

Column: 262_2023_3413_MOESM1_ESM.pdf-3-Unnamed_0
Caption: Supplementary file1 (PDF 33581 KB)
Genes (21): FTH1, PSMB4, EIF4H, TLE5, TUBB, MOB1A, DDIT4, LARP7, KIAA1217, SOCS3, CCDC6, SDCCAG8, EBAG9, BRD9, FLOT2, ABCF3, HSBP1, PRKAR1A, STAM, CAB39L, RAC1
